Source: Rummagene, which extracts columns of genes from supplementary tables. Genes are given as human symbols even where the study used another organism, and not in the table's order.

Genes (19): FAU, RPS19, RPS23, RPS17, RPS28, RPS24, PSMD1, RPS29, RPS21, RPS5, RPS26, HTR1E, RPS15, RPS27, RPS13, RPS16, RPS18, RPS20, RPS25
Column: main.nxml--

Paper: PMC12148607
